Gene lists read by software from the paper's tables and supplementary files (Rummagene). Names were converted to human gene symbols, whatever the organism studied; row order is not kept.

Genes (5): BTRC CD4 GBP5 SELPLG SGTA
Column: cimb-47-00367.nxml-Table_1-Viral_Protein

Paper: PMC12109834
